Gene lists read by software from the paper's tables and supplementary files (Rummagene). Names were converted to human gene symbols, whatever the organism studied; row order is not kept.

Genes (12): SPRY1 RAC1 SMAD7 PRSS23 SOCS1 CALM3 MT-ND2 BCL2L11 MST1 KLF2 TLR4 SOS1
Column: v1.xml-Table_1-Target_molecule

Paper: PMC8848299
